Source: Rummagene, which extracts columns of genes from supplementary tables. Genes are given as human symbols even where the study used another organism, and not in the table's order.

Genes (227): GTF3A, ZNF415, POLA2, PI3, AR, SQSTM1, IMPDH2, HOMER1, ZNF273, MAP2K5, CTSF, CKS1B, LPP, TUBB, INF2, ARNT2, PARD6B, FAM169A, KIF13B, ADAMTSL4, SLCO4A1, SFPQ, SIRT6, CD14, ASB13, CDH1, TREM1, MELK, H4C3, SPAG5, NPC1, MOCOS, CPVL, CCNB1IP1, UPF1, EBAG9, ITGA6, SLC29A2, DCAF4, PCGF2, LRRFIP1, KPNA2, NFKBIA, MCM6, NKTR, POLD2, DHRS9, BTN3A3, SEC31A, DAAM1, CTPS1, MNX1, SS18, HMGB2, MAD2L1, MAZ, CCNB2, E2F5, KRT16, SGPP2, RLN1, DHFR2, SLPI, MFGE8, POLR2E, YARS1, CLEC18C, BCAN, GPR153, PRPF40A, GHDC, VIM, HAX1, HYAL3, SEZ6L2, HIBCH, ABLIM1, MAPKAPK2, MRPL46, UGT1A10, PARP1, EVA1C, PGM1, ATIC, SNTB2, TAF1A, JUP, BPTF, SMN1, MTAP, SLC26A2, NMI, NAP1L1, NBEA, MEF2D, BMERB1, NARS1, RPGRIP1, PHKB, TRIM29, PRKCI, TNFRSF9, RO60, RBBP6, MAP4, CCNL1, AGGF1, RAD51C, ZBTB18, ZNF652, TXNIP, RNF6, CUL7, SLC6A8, CDKL3, CLMN, CBR4, UCN, KRAS, PLEKHH1, GINS1, ANGPT1, CDC6, RRM1, RSRP1, ITPR3, ZNF579, SARNP, FECH, ZNF24, NUP153, LRRK1, JUNB, ID3, EXPH5, ME1, MCL1, CARS1, PRSS8, DICER1, FDFT1, PAQR3, PDLIM5, FBXO31, ZNF44, SLC4A7, MYO5B, CEBPB, CA9, TFAP2A, ZNF217, RACK1, NFATC2IP, MAPKAPK3, IL33R, ID1, ZBTB45, PYGL, TMC6, PRDM15, DRG1, HOMER2, KIF24, GUCY1A1, ARID3B, ALDH2, PGAP3, ZNF580, CPT1B, FADS1, AKT2, MARCKS, SMTN, DMXL1, TUSC3, ADIRF, BMP6, F2R, FZD3, FTH1, MAL2, ALDH3A1, GMIP, PIAS2, HBA2, RHOBTB2, CUL5, TRAF3IP2, PIK3CA, RNF44, MEST, GAPVD1, MICU2, MCM3, TARS1, KIF2C, PATJ, MMP28, BAG2, SRM, NDC80, RBBP8, XRCC5, UGT2B7, COXFA4L2, INPPL1, GLI2, CD44, STAMBP, CREB1, NLRX1, ADGRL2, MED13, KLF16, TXNL4A, SLC16A4, SF3A2, RPS6KA3, NECTIN3, CDS1, PDE3B, SPRYD7, LYN, BARD1, ALDH1A3, CA2, HAS3
Column: oncsis201315x3.doc-0-Symbol
Caption: Click here for additional data file

Genes (44): CABYR, IDUA, TINAGL1, CST11, G6PC1, ZNF746, INPP1, HSDL2, RHOD, GPC1, GRN, FRMD8, FGF1, ANK1, ETV7, ENC1, SLC2A13, NLRP1, TSPY1, RETREG1, ASPA, DMTN, IL24, PDE4C, LRP10, TREM2, H2AC8, HLA-DMB, C4A, PTPN22, WFDC5, TNP2, EPPK1, IFIT3, KCNC4, PSEN2, LAMP3, RPL36, CALML3, STAR, ULBP2, SEC14L5, RNF128, FMN1
Column: oncsis201315x3.doc-1-Symbol
Caption: Click here for additional data file

Paper: PMC3740285
